Paper: PMC10642963 (part 1 of 2)
Source: Rummagene, which extracts columns of genes from supplementary tables. Genes are given as human symbols even where the study used another organism, and not in the table's order.

Column: elife-85383-fig5-data1.xlsx-Gene_Details-GeoMx_Cancer_Transcriptome_Atlas_Gene_Details; elife-85383-fig5-data1.xlsx-Probe_Details-GeoMx_Cancer_Transcriptome_Atlas_Probe_Details; elife-85383-fig5-data1.xlsx-Annotations-GeoMx_Cancer_Transcriptome_Atlas_Annotations; elife-85383-fig5-data1.xlsx-Tissue_Compartment-GeoMx_Cancer_Transcriptome_Atlas_Tissue_Compartment; elife-85383-fig5-data1.xlsx-Biological_Category-GeoMx_Cancer_Transcriptome_Atlas_Biological_Category
Caption: 22 of the CTA 1812 genes analyzed were differentially expressed (Figure 5, Table 1, **Figure 5—source data 1**)  GeoMX cancer transcriptome atlas gene panel containing corresponding protein function and tissue compartment information for genes involved in cancer progression
Genes (1794): A2M ABCB1 ABCF1 ABL1 ACOT12 ACSF3 ACTA2 ACTB ACTR3B ACVR1B ACVR1C ACVR2A ACY1 ADA ADAM12 ADGRE1 ADGRE5 ADH4 ADH6 ADM ADORA2A AFDN AICDA AIRE AKAP1 AKR1C4 AKT1 AKT2 AKT3 ALCAM ALDOA ALDOC ALK ALKBH2 ALKBH3 AMBP AMER1 AMH ANGPT1 ANGPT2 ANGPTL4 ANKRD28 ANLN ANP32B ANXA1 APC APH1B API5 APLNR APOA1 APOA2 APOA4 APOB APOC2 APOC3 APOE APOL6 APOM APP AQP9 AR AREG ARG1 ARG2 ARID1A ARID1B ARID2 ARMH3 ARNT ARNT2 ASCL1 ASL ASNS ASPA ASPG ASPNAT ASXL1 ATF1 ATF2 ATF3 ATG10 ATG12 ATG16L1 ATG5 ATG7 ATM ATOX1 ATP11C ATP2A2 ATP5F1D ATP5ME ATR ATRX AURKA AURKB AXIN1 AXIN2 AXL B2M BAD BAG1 BAGE BAIAP3 BAMBI BAP1 BATF BATF3 BAX BBC3 BBS1 BCAT1 BCL10 BCL2 BCL2A1 BCL2L1 BCL6 BCL6B BCOR BDNF BID BIRC3 BIRC5 BIRC7 BLK BLM BLNK BLVRA BMI1 BMP2 BMP4 BMP5 BMP6 BMP7 BMP8A BMPR1B BNIP3 BNIP3L BRAF BRCA1 BRCA2 BRD2 BRD3 BRD4 BRD7 BRIP1 BST1 BST2 BTK BTLA C1QA C1QB C1QBP C1R C1S C2 C3 C3AR1 C4B C4BPA C5 C5AR1 C6 C7 C8A C8B C8G C9 CACNA1C CACNA1D CACNA1E CACNA1G CACNA1H CACNA2D1 CACNA2D2 CACNA2D3 CACNA2D4 CACNB2 CACNB3 CACNB4 CACNG1 CACNG4 CACNG6 CALML3 CALML5 CALML6 CAMK2B CAMP CAPN2 CARD11 CARD9 CASP1 CASP10 CASP12 CASP3 CASP7 CASP8 CASP9 CBL CBLC CCL1 CCL11 CCL13 CCL14 CCL15 CCL16 CCL17 CCL18 CCL19 CCL2 CCL20 CCL21 CCL22 CCL23 CCL24 CCL25 CCL26 CCL27 CCL28 CCL4 CCL5 CCL7 CCL8 CCNA1 CCNA2 CCNB1 CCNB3 CCND1 CCND2 CCND3 CCNE1 CCNE2 CCNO CCR1 CCR2 CCR3 CCR4 CCR5 CCR6 CCR7 CCR9 CCRL2 CD14 CD160 CD163 CD164 CD180 CD19 CD1A CD1B CD1C CD1D CD1E CD2 CD200 CD207 CD209 CD22 CD24 CD244 CD247 CD27 CD274 CD276 CD28 CD300A CD33 CD34 CD36 CD37 CD38 CD3D CD3E CD3G CD4 CD40 CD40LG CD44 CD46 CD47 CD48 CD5 CD53 CD55 CD58 CD59 CD6 CD63 CD68 CD69 CD7 CD70 CD74 CD79A CD79B CD80 CD81 CD83 CD84 CD86 CD8A CD8B CD9 CD96 CD99 CDC14A CDC14B CDC20 CDC25A CDC25B CDC25C CDC6 CDC7 CDH1 CDH11 CDH2 CDH3 CDH5 CDK1 CDK2 CDK4 CDK6 CDKN1A CDKN1B CDKN1C CDKN2A CDKN2B CDKN2C CDKN2D CEACAM1 CEACAM3 CEACAM6 CEACAM8 CEBPA CEBPB CEBPE CENPF CEP55 CES3 CFB CFD CFI CFP CGAS CHAD CHEK1 CHEK2 CHIT1 CHUK CIC CKLF CLCF1 CLEC14A CLEC4A CLEC4C CLEC4E CLEC5A CLEC6A CLEC7A CLU CMA1 CMKLR1 CMTM4 CMTM6 CNOT2 CNTFR COL11A1 COL11A2 COL17A1 COL1A1 COL1A2 COL24A1 COL27A1 COL2A1 COL3A1 COL4A3 COL4A4 COL4A5 COL4A6 COL5A1 COL5A2 COL6A3 COL6A6 COLEC12 COMP COX4I1 COX5B COX6A1 COX6B1 COXFA4L2 CPA3 CPSF7 CR1 CR2 CRABP2 CREB1 CREB3L1 CREB3L3 CREB3L4 CREB5 CREBBP CRLF2 CRP CSF1 CSF1R CSF2 CSF2RB CSF3 CSF3R CST2 CT45A1 CTAG1B CTAGE1 CTCFL CTLA4 CTNNB1 CTSG CTSH CTSL CTSS CTSW CUL1 CX3CL1 CX3CR1 CXADR CXCL1 CXCL10 CXCL11 CXCL12 CXCL13 CXCL14 CXCL16 CXCL2 CXCL3 CXCL5 CXCL6 CXCL8 CXCL9 CXCR1 CXCR2 CXCR3 CXCR4 CXCR5 CXCR6 CXXC4 CXXC5 CYBB CYFIP2 CYLD CYP19A1 CYP8B1 DAB2 DACH2 DAXX DDB2 DDIT3 DDIT4 DDX43 DEFB1 DEFB134 DEPTOR DGLUCY DIPK2B DKK1 DKK2 DKK4 DLL1 DLL3 DLL4 DMBT1 DNAJC14 DNMT1 DNMT3A DOCK9 DPP4 DSC3 DSP DST DTX1 DTX3 DTX3L DTX4 DUOX1 DUSP1 DUSP10 DUSP2 DUSP4 DUSP5 DUSP6 DUSP8 E2F1 E2F3 E2F4 E2F5 EBI3 ECSIT EDN1 EFNA1 EFNA2 EFNA3 EFNA5 EGF EGFR EGR1 EGR2 EHHADH EIF2AK2 EIF2B4 EIF4EBP1 EIF5AL1 ELANE ELK1 ELMO1 ELOB ENDOG ENG ENO1 ENTPD1 EOMES EP300 EPCAM EPHA2 EPM2AIP1 EPO EPOR ERBB2 ERCC2 ERCC3 ERCC6 ERG ERO1A ESR1 ESR2 ETS1 ETS2 ETV1 ETV4 ETV7 EWSR1 EXO1 EYA1 EZH2 F12 F13A1 F2RL1 FAAP24 FADD FAM124B FANCA FANCB FANCC FANCE FANCF FANCG FANCL FAP FAS FASLG FBP1 FBXW7 FCAR FCER1A FCER1G FCER2 FCGR1A FCGRT FCN1 FCRL2 FEN1 FEZ1 FGF1 FGF10 FGF11 FGF12 FGF13 FGF14 FGF16 FGF17 FGF18 FGF19 FGF2 FGF20 FGF21 FGF22 FGF23 FGF3 FGF4 FGF5 FGF6 FGF7 FGF8 FGF9 FGFR1 FGFR2 FGFR3 FGFR4 FH FLG FLNA FLNB FLNC FLT1 FLT3 FLT3LG FN1 FOLH1 FOS FOSL1 FOXA1 FOXA2 FOXC1 FOXJ1 FOXL2 FOXM1 FOXO4 FOXP3 FPR1 FPR2 FPR3 FST FSTL3 FUBP1 FUT4 FUT5 FUT7 FUT8 FYN FZD1 FZD10 FZD2 FZD3 FZD4 FZD5 FZD6 FZD7 FZD8 FZD9 G6PD GABPA GADD45A GADD45B GADD45G GADL1 GAGE1 GAS1 GATA1 GATA2 GATA3 GBP1 GBP2 GBP4 GDF15 GDF6 GHR GIMAP4 GIMAP6 GLI1 GLI3 GLS GLUD1 GLUL GMIP GNA11 GNAQ GNAS GNG12 GNG4 GNG7 GNGT1 GNLY GOT1 GOT2 GPC4 GPI GPR160 GPSM3 GPT GPX1 GPX4 GRB2 GRB7 GRIA3 GRIN1 GRIN2A GRIN2B GSK3B GTF2H3 GTF3C1 GUSB GZMA GZMB GZMH GZMK GZMM H2AX H3-3A H3-5 H3C10 H3C2 H3C8 HACD2 HAMP HAVCR2 HCK HDAC1 HDAC10 HDAC11 HDAC2 HDAC3 HDAC4 HDAC5 HDAC6 HDC HELLS HERC6 HES1 HES5 HEY1 HGF HHEX HHIP HIF1A HK1 HK2 HLA-A HLA-B HLA-C HLA-DMA HLA-DMB HLA-DOA HLA-DOB HLA-DPA1 HLA-DPB1 HLA-DQA1 HLA-DQA2 HLA-DQB1 HLA-DRA HLA-DRB3 HLA-DRB4 HLA-DRB5 HLA-E HLA-F HLA-G HMGA1 HMGA2 HMGB1 HMGN5 HNF1A HOXA10 HOXA11 HOXA9 HPGD HPRT1 HRAS HSD11B1 HSD17B8 HSP90B1 HSPA1A HSPA2 HSPA6 HSPB1 IBSP ICAM1 ICAM2 ICAM3 ICAM4 ICAM5 ICOS ICOSLG ID1 ID2 ID4 IDH1 IDH2 IDO1 IER3 IFI16 IFI27 IFI35 IFI6 IFIH1 IFIT1 IFIT2 IFIT3 IFITM1 IFITM2 IFNA1 IFNA2 IFNA8 IFNAR1 IFNAR2 IFNB1 IFNG IFNGR1 IFNGR2 IFNL1 IFNL2 IFT70A IGF1 IGF1R IGF2R IGFBP3 IGLL1 IHH IKBKB IKBKE IKBKG IL10 IL10RA IL11 IL11RA IL12A IL12B IL12RB1 IL12RB2 IL13 IL13RA1 IL13RA2 IL15 IL15RA IL16 IL17A IL17B IL17F IL17RA IL17RB IL18 IL18R1 IL18RAP IL19 IL1A IL1B IL1R1 IL1R2 IL1RAP IL1RAPL2 IL1RN IL2 IL20RA IL20RB IL21 IL21R IL22 IL22RA1 IL22RA2 IL23A IL23R IL24 IL25 IL26 IL27 IL2RA IL2RB IL2RG IL3 IL32 IL33 IL33R IL34 IL36R IL3RA IL4 IL4R IL5 IL5RA IL6 IL6R IL6ST IL7 IL7R IL9 ILF3 INHBA INHBB INPP5D IRAK1 IRAK2 IRAK3 IRAK4 IRF1 IRF2 IRF3 IRF4 IRF5 IRF7 IRF8 IRF9 IRGM IRS1 ISG15 ISG20 ITCH ITGA1 ITGA2 ITGA2B ITGA3 ITGA4 ITGA5 ITGA6 ITGA7 ITGA8 ITGA9 ITGAE ITGAL ITGAM ITGAV ITGAX ITGB1 ITGB2 ITGB3 ITGB4 ITGB6 ITGB7 ITGB8 ITK ITPK1 JADE1 JAG1 JAG2 JAK1 JAK2 JAK3 JAM3 JAML JUN JUNB JUP KAT2B KBTBD8 KDM5C KDM6A KDR KEAP1 KIF2C KIR3DL3 KIT KITLG KLF4 KLRB1 KLRC1 KLRD1 KLRF1 KLRG1 KLRK1 KMT2C KMT2D KRAS KRT1 KRT10 KRT14 KRT17 KRT18 KRT19 KRT5 KRT7 KYAT1 L1CAM LAG3 LAIR1 LAIR2 LAMA1 LAMA3 LAMA5 LAMB3 LAMB4 LAMC2 LAMC3 LAMP1 LAMP2 LAMP3 LAT LBP LCK LCN2 LCOR LCP1 LDHA LDHB LEF1 LEFTY1 LEFTY2 LEP LEPR LFNG LGALS3 LGALS9 LGR5 LIF LIFR LIG4 LILRA1 LILRA3 LILRA4 LILRA5 LILRB1 LILRB2 LILRB3 LILRB4 LOXL2 LRP1 LRP2 LRP5 LRP6 LRRC32 LRRN3 LTA LTB LTBP1 LTBR LTF LTK LY6E LY86 LY9 LY96 LYN LYZ MAD2L2 MAF MAGEA1 MAGEA12 MAGEA4 MAGEB2 MAGEC1 MAGEC2 MAML2 MAP2K1 MAP2K2 MAP2K4 MAP2K6 MAP3K1 MAP3K12 MAP3K13 MAP3K14 MAP3K20 MAP3K5 MAP3K7 MAP3K8 MAP4K2 MAPK1 MAPK10 MAPK11 MAPK12 MAPK14 MAPK3 MAPK8 MAPK8IP1 MAPK8IP2 MAPK9 MAPKAPK2 MAPT MARCO MASP1 MASP2 MAVS MBL2 MBNL1 MBNL3 MCAM MCAT MCL1 MCM2 MCM4 MCM5 MCM7 MDC1 MDM2 MDM4 ME2 MECOM MED12 MEF2C MEFV MELK MEN1 MERTK MET MFGE8 MFNG MGMT MIA MIB1 MICA MICB MIF MKI67 MLANA MLF1 MLH1 MLLT3 MLPH MME MMP1 MMP11 MMP3 MMP7 MMP9 MMRN2 MNAT1 MNX1 MPL MPO MPPED1 MR1 MRC1 MRE11 MRM2 MRPL19 MS4A1 MS4A2 MS4A4A MS4A6A MSH2 MSH6 MSR1 MSRB2 MST1R MTF1 MTF2 MTOR MUC1 MUC4 MUTYH MX1 MXI1 MYB MYBL2 MYC MYCN MYCT1 MYD88 NAALAD2 NANOG NASP NAT1 NBN NCAM1 NCF4 NCOR1 NCOR2 NCR1 NDC1 NDC80 NDUFA1 NDUFA11 NDUFA12 NDUFA13 NDUFA2 NDUFA3 NDUFA6 NDUFA7 NDUFB1 NDUFB10 NDUFB11 NDUFB4 NDUFB7 NDUFB8 NDUFS7 NDUFS8 NECTIN1 NECTIN2 NEFL NEIL1 NF1 NF2 NFAM1 NFATC1 NFATC2 NFATC3 NFATC4 NFE2L2 NFIL3 NFKB1 NFKB2 NFKBIA NFKBIE NFKBIZ NGF NGFR NID2 NKD1 NKG7 NKX2-1 NKX3-1 NLRC5 NLRP3 NOD1 NOD2 NODAL NOG NOS1 NOS2 NOS3 NOTCH1 NOTCH2 NOTCH3 NOX1 NPM1 NPM2 NR3C1 NR4A1 NR4A3 NRAS NRDE2 NRP1 NSD1 NSD2 NSD3 NT5E NTF3 NTHL1 NTRK1 NTRK2 NUF2 NUMBL NUP107 NUPR1 OAS1 OAS2 OAS3 OASL OAT OAZ1 OLFML2B OLR1 OPN3 ORC6 OSM OTC OTOA P2RY13 P4HA1 P4HA2 PAK3 PAK5 PALMD PARP12 PARP4 PARP9 PASD1 PAX3 PAX5 PAX8 PBK PBRM1 PBX1 PBX3 PC PCK1 PCK2 PCNA PDCD1 PDCD1LG2 PDGFA PDGFB PDGFC PDGFD PDGFRA PDGFRB PDK1 PDPN PDZK1IP1 PEBP1 PECAM1 PF4 PFKFB3 PFKM PGF PGM2 PGPEP1 PGR PHF6 PHGDH PIAS4 PIK3CA PIK3CB PIK3CD PIK3CG PIK3R1 PIK3R2 PIK3R3 PIK3R5 PIM1 PIN1 PITX2 PKM PKMYT1 PKP3 PLA1A PLA2G10 PLA2G1B PLA2G2A PLA2G3 PLA2G4A PLA2G4C PLA2G4E PLA2G4F PLA2G5 PLA2G6 PLAT PLAU PLAUR PLCB1 PLCB4 PLCE1 PLCG2 PLD1 PLK1 PLOD2 PMAIP1 PMCH PMEL PML PMS2 PNMA1 PNOC POLB POLD1 POLD4 POLE2 POLR1B POLR1G POLR2A POLR2D POLR2H POLR2J POU2AF1 POU2F2 POU5F1 PPARG PPARGC1A PPARGC1B PPBP PPL PPP2CB PPP2R1A PPP2R2B PPP2R2C PPP2R3A PPP3CA PPP3CB PPP3CC PPP3R1 PPP3R2 PRAME PRC1 PRDM1 PRDX5 PRF1 PRG2 PRKAA2 PRKACA PRKACB PRKACG PRKAR1B PRKAR2A PRKAR2B PRKCA PRKCB PRKCD PRKCE PRKCG PRKDC PRKX PRL PRLR PRM1 PRMT8 PROM1 PRR5 PRUNE1 PSAT1 PSEN1 PSEN2 PSMB10 PSMB2 PSMB5 PSMB7 PSMB8 PSMB9 PSMC4 PSMD7 PSPH PTCD2 PTCH1 PTCRA PTEN PTGDR2 PTGER4 PTGS2 PTPN11 PTPN5 PTPRC PTPRR PTTG1 PTTG2 PUM1 PURA PVR PVRIG PYCARD PYCR1 PYCR2 PYCR3 RAB7A RAC1 RAC2 RAC3 RAD21 RAD50 RAD51 RAD51C RAD52 RAF1 RAG1 RANBP2 RASA4 RASAL1 RASGRF1 RASGRF2 RASGRP1 RASGRP2 RB1 RBL2 RBP4 RBX1 REL RELA RELB RELN REN REPS1 RET RFC3 RFC4 RGMB RHOA RHOB RICTOR RIGI RIMKLA RIMKLB RIN1 RIPK1 RIPK2 RIPK3 RNF43 RNLS ROBO4 ROCK1 ROPN1 ROR2 RORA RORC RPA3 RPL23 RPL7A RPLP0 RPS27A RPS6 RPS6KA5 RPS6KA6 RPS6KB1 RPTOR RRAD RRAS2 RRM2 RSAD2 RUNX1 RUNX1T1 RUNX3 RXRG RYBP S100A12 S100A7 S100A8 S100A9 S100B SAA1 SAMD9 SAMSN1 SBNO2 SDHA SELE SELENOK SELL SELP SELPLG SEMG1 SERINC1 SERINC2 SERINC3 SERINC5 SERPINA1 SERPINB2 SERPINB5 SERPING1 SERPINH1 SETBP1 SETD2 SF3A1 SF3B1 SFN SFRP1 SFRP2 SFRP4 SFXN1 SGK1 SGK2 SH2B2 SH2D1A SH2D1B SHC1 SHC2 SHC3 SHC4 SIGIRR SIGLEC1 SIGLEC5 SIGLEC8 SIN3A SIRPA SIRPB2 SIRT4 SIX1 SKP1 SKP2 SLAMF1 SLAMF6 SLAMF7 SLC11A1 SLC16A1 SLC16A2 SLC1A5 SLC25A1 SLC2A1 SLC39A6 SLC7A5 SMAD2 SMAD3 SMAD4 SMAD5 SMAD9 SMAP1 SMARCA4 SMARCB1 SMC1A SMC1B SMC3 SMO SMPD3 SNAI1 SNAI2 SNCA SOCS1 SOCS2 SOCS3 SOD1 SOD2 SOS1 SOS2 SOST SOX10 SOX11 SOX17 SOX2 SOX9 SP1 SPA17 SPACA3 SPANXB1 SPIB SPINK1 SPINK5 SPN SPO11 SPOP SPP1 SPRED1 SPRY1 SPRY2 SPRY4 SRD5A2 SREBF1 SRP54 SRR SRSF2 SSX1 SSX4 ST6GAL1 STAG2 STAT1 STAT2 STAT3 STAT4 STAT5B STAT6 STC1 STING1 STK11 STK11IP STMN1 SUV39H2 SYCP1 SYK SYT17 TAB1 TACSTD2 TAF3 TAL1 TANK TAP1 TAP2 TAPBP TAPBPL TBC1D10B TBK1 TBL1XR1 TBP TBX21 TBXAS1 TCF3 TCF7 TCF7L1 TCL1A TCL1B TDO2 TECR TERT TET2 TFDP1 TFE3 TFEB TFRC TGFB1 TGFB2 TGFB3 TGFBR1 TGFBR2 THBD THBS1 THBS4 THEM4 THY1 TIAM1 TICAM1 TICAM2 TIE1 TIGIT TIRAP TLK2 TLR1 TLR10 TLR2 TLR3 TLR4 TLR5 TLR6 TLR7 TLR8 TLR9 TLX1 TMEFF2 TMEM140 TMEM163 TMEM45B TMPRSS2 TMUB2 TNC TNF TNFAIP3 TNFAIP6 TNFRSF10A TNFRSF10B TNFRSF10C TNFRSF10D TNFRSF11A TNFRSF11B TNFRSF12A TNFRSF13B TNFRSF13C TNFRSF14 TNFRSF17 TNFRSF18 TNFRSF1A TNFRSF1B TNFRSF25 TNFRSF4 TNFRSF8 TNFRSF9 TNFSF10 TNFSF11 TNFSF12 TNFSF13 TNFSF13B TNFSF14 TNFSF15 TNFSF18 TNFSF4 TNFSF8 TNFSF9 TNKS TNN TNR TOLLIP TOP2A TOX TP53 TP73 TPI1 TPM1 TPM4 TPO TPR TPTE TRAF1 TRAF2 TRAF3 TRAF6 TRAF7 TRAT1 TREM1 TREM2 TRIM21 TSC1 TSHR TSLP TSPAN7 TTK TTPA TTR TUBB TWF1 TWIST1 TWIST2 TXK TXN2 TXNIP TYK2 TYMP TYMS U2AF1 UBA7 UBB UBC UBE2C UBE2T ULBP2 UQCR10 UQCR11 UQCRQ USP9Y UTY VCAM1 VCAN VEGFA VEGFB VEGFC VEGFD VHL VSIR VTCN1 WDR76 WEE1 WIF1 WIPF1 WNT10A WNT10B WNT11 WNT16 WNT2 WNT2B WNT3 WNT3A WNT4 WNT5A WNT5B WNT6 WNT7A WNT7B WRN WT1 XCR1 XPA XRCC4 YTHDF2 ZAP70 ZBTB16 ZBTB20 ZBTB32 ZC3H12A ZEB1 ZEB2 ZIC2 ZNF205

Column: elife-85383-fig5-data1.xlsx-Gene_Details-Unnamed_1
Genes (1752): A2M ABCB1 ABCF1 ABL1 ACOT12 ACSF3 ACTA2 ACTR3B ACVR1B ACVR1C ACVR2A ADA ADAM12 ADGRE1 ADGRE5 ADH4 ADH6 ADM ADORA2A AFDN AICDA AIRE AKAP1 AKR1C4 AKT1 AKT2 AKT3 ALCAM ALDOC ALK ALKBH2 ALKBH3 AMBP AMER1 AMH ANGPT1 ANGPT2 ANGPTL4 ANKRD28 ANLN ANP32B ANXA1 APC APH1B API5 APLNR APOA1 APOA2 APOA4 APOB APOC3 APOE APOL6 APOM APP AQP9 AR AREG ARG1 ARG2 ARID1A ARID1B ARID2 ARMH3 ARNT ARNT2 ASCL1 ASL ASPA ASPG ASPNAT ASXL1 ATF1 ATF2 ATF3 ATG10 ATG12 ATG16L1 ATG5 ATG7 ATM ATOX1 ATP11C ATP2A2 ATP5F1D ATP5ME ATR ATRX AURKA AURKB AXIN1 AXIN2 AXL B2M BAD BAG1 BAIAP3 BAMBI BAP1 BATF BATF3 BAX BBC3 BBS1 BCAT1 BCL10 BCL2 BCL2A1 BCL2L1 BCL6 BCL6B BCOR BDNF BID BIRC3 BIRC5 BIRC7 BLK BLM BLNK BLVRA BMI1 BMP2 BMP4 BMP5 BMP6 BMP7 BMP8A BMPR1B BNIP3 BNIP3L BRAF BRCA1 BRCA2 BRD2 BRD3 BRD4 BRD7 BRIP1 BST1 BST2 BTK BTLA C1QA C1QB C1QBP C1R C1S C2 C3 C3AR1 C4BPA C5 C5AR1 C6 C7 C8A C8B C8G C9 CACNA1C CACNA1D CACNA1E CACNA1G CACNA1H CACNA2D1 CACNA2D2 CACNA2D3 CACNA2D4 CACNB2 CACNB3 CACNB4 CACNG1 CACNG4 CACNG6 CALML3 CALML5 CALML6 CAMK2B CAMP CAPN2 CARD11 CARD9 CASP1 CASP10 CASP12 CASP3 CASP7 CASP8 CASP9 CBL CBLC CCL1 CCL11 CCL13 CCL14 CCL15 CCL16 CCL17 CCL18 CCL19 CCL2 CCL20 CCL21 CCL22 CCL23 CCL24 CCL25 CCL26 CCL27 CCL28 CCL5 CCL7 CCL8 CCNA1 CCNA2 CCNB1 CCNB3 CCND1 CCND2 CCND3 CCNE1 CCNE2 CCNO CCR1 CCR2 CCR3 CCR4 CCR5 CCR6 CCR7 CCR9 CCRL2 CD14 CD160 CD163 CD164 CD180 CD19 CD1A CD1B CD1C CD1D CD1E CD2 CD200 CD207 CD209 CD22 CD24 CD244 CD247 CD27 CD274 CD276 CD28 CD300A CD33 CD34 CD36 CD37 CD38 CD3D CD3E CD3G CD4 CD40 CD40LG CD44 CD46 CD47 CD48 CD5 CD53 CD55 CD58 CD59 CD6 CD63 CD68 CD69 CD7 CD70 CD74 CD79A CD79B CD80 CD81 CD83 CD84 CD86 CD8A CD9 CD96 CD99 CDC14A CDC14B CDC20 CDC25A CDC25B CDC25C CDC6 CDC7 CDH1 CDH11 CDH2 CDH3 CDH5 CDK1 CDK2 CDK4 CDK6 CDKN1A CDKN1B CDKN1C CDKN2A CDKN2B CDKN2C CDKN2D CEACAM1 CEACAM3 CEACAM6 CEACAM8 CEBPA CEBPB CEBPE CENPF CEP55 CES3 CFB CFD CFI CFP CGAS CHAD CHEK1 CHIT1 CHUK CIC CLCF1 CLEC14A CLEC4A CLEC4C CLEC4E CLEC5A CLEC6A CLEC7A CLU CMA1 CMKLR1 CMTM4 CMTM6 CNOT2 CNTFR COL11A1 COL11A2 COL17A1 COL1A1 COL1A2 COL24A1 COL27A1 COL2A1 COL3A1 COL4A3 COL4A4 COL4A5 COL4A6 COL5A1 COL5A2 COL6A3 COL6A6 COLEC12 COMP COX4I1 COX5B COX6A1 COX6B1 COXFA4L2 CPA3 CPSF7 CR1 CR2 CRABP2 CREB1 CREB3L1 CREB3L3 CREB3L4 CREB5 CREBBP CRLF2 CRP CSF1 CSF1R CSF2 CSF2RB CSF3 CSF3R CST2 CT45A1 CTAGE1 CTCFL CTLA4 CTNNB1 CTSG CTSH CTSL CTSS CTSW CUL1 CX3CL1 CX3CR1 CXCL1 CXCL10 CXCL11 CXCL12 CXCL13 CXCL14 CXCL16 CXCL2 CXCL3 CXCL5 CXCL6 CXCL8 CXCL9 CXCR1 CXCR2 CXCR3 CXCR4 CXCR5 CXCR6 CXXC4 CXXC5 CYBB CYFIP2 CYLD CYP19A1 CYP8B1 DAB2 DACH2 DAXX DDB2 DDIT3 DDIT4 DDX43 DEFB1 DEFB134 DEPTOR DGLUCY DIPK2B DKK1 DKK2 DKK4 DLL1 DLL3 DLL4 DMBT1 DNAJC14 DNMT1 DNMT3A DOCK9 DPP4 DSC3 DSP DST DTX1 DTX3 DTX3L DTX4 DUOX1 DUSP1 DUSP10 DUSP2 DUSP4 DUSP5 DUSP6 DUSP8 E2F1 E2F3 E2F4 E2F5 EBI3 ECSIT EDN1 EFNA1 EFNA2 EFNA3 EFNA5 EGF EGFR EGR1 EGR2 EHHADH EIF2AK2 EIF2B4 EIF4EBP1 EIF5AL1 ELANE ELK1 ELMO1 ELOB ENDOG ENG ENO1 ENTPD1 EOMES EP300 EPCAM EPHA2 EPM2AIP1 EPO EPOR ERBB2 ERCC2 ERCC3 ERCC6 ERG ERO1A ESR1 ESR2 ETS1 ETS2 ETV1 ETV4 ETV7 EWSR1 EXO1 EYA1 EZH2 F12 F13A1 F2RL1 FAAP24 FADD FAM124B FANCA FANCB FANCC FANCE FANCF FANCG FANCL FAP FAS FASLG FBP1 FBXW7 FCAR FCER1A FCER1G FCER2 FCGRT FCN1 FCRL2 FEN1 FEZ1 FGF1 FGF10 FGF11 FGF12 FGF13 FGF14 FGF16 FGF17 FGF18 FGF19 FGF2 FGF20 FGF21 FGF22 FGF23 FGF3 FGF4 FGF5 FGF6 FGF7 FGF8 FGF9 FGFR1 FGFR2 FGFR3 FGFR4 FH FLG FLNA FLNB FLNC FLT1 FLT3 FLT3LG FN1 FOS FOSL1 FOXA1 FOXA2 FOXC1 FOXJ1 FOXL2 FOXM1 FOXO4 FOXP3 FPR1 FPR2 FPR3 FST FSTL3 FUBP1 FUT4 FUT5 FUT7 FUT8 FYN FZD1 FZD10 FZD2 FZD3 FZD4 FZD5 FZD6 FZD7 FZD8 FZD9 G6PD GABPA GADD45A GADD45B GADD45G GADL1 GAGE1 GAS1 GATA1 GATA2 GATA3 GBP1 GBP2 GBP4 GDF15 GDF6 GHR GIMAP4 GIMAP6 GLI1 GLI3 GLS GLUD1 GLUL GMIP GNA11 GNAQ GNAS GNG12 GNG4 GNG7 GNGT1 GNLY GOT1 GOT2 GPC4 GPI GPR160 GPSM3 GPT GPX1 GPX4 GRB2 GRB7 GRIA3 GRIN1 GRIN2A GRIN2B GSK3B GTF2H3 GTF3C1 GUSB GZMA GZMB GZMH GZMK GZMM H2AX H3-5 H3C10 H3C2 H3C8 HACD2 HAMP HAVCR2 HCK HDAC1 HDAC10 HDAC11 HDAC2 HDAC3 HDAC4 HDAC5 HDAC6 HDC HELLS HERC6 HES1 HES5 HEY1 HGF HHEX HHIP HIF1A HK1 HK2 HLA-A HLA-B HLA-C HLA-DMA HLA-DMB HLA-DOA HLA-DOB HLA-DPA1 HLA-DPB1 HLA-DQA1 HLA-DQA2 HLA-DQB1 HLA-DRA HLA-DRB3 HLA-DRB4 HLA-DRB5 HLA-E HLA-F HLA-G HMGA1 HMGA2 HMGB1 HMGN5 HNF1A HOXA10 HOXA11 HOXA9 HPGD HPRT1 HRAS HSD11B1 HSD17B8 HSP90B1 HSPA1A HSPA2 HSPB1 IBSP ICAM1 ICAM2 ICAM3 ICAM4 ICAM5 ICOS ID1 ID2 ID4 IDH1 IDH2 IDO1 IER3 IFI16 IFI27 IFI35 IFI6 IFIH1 IFIT1 IFIT2 IFIT3 IFITM1 IFITM2 IFNA1 IFNA2 IFNA8 IFNAR1 IFNAR2 IFNB1 IFNG IFNGR1 IFNGR2 IFNL1 IFT70A IGF1 IGF1R IGF2R IGFBP3 IGLL1 IHH IKBKB IKBKE IKBKG IL10 IL10RA IL11 IL11RA IL12A IL12B IL12RB1 IL12RB2 IL13 IL13RA1 IL13RA2 IL15 IL15RA IL16 IL17A IL17B IL17F IL17RA IL17RB IL18 IL18R1 IL18RAP IL19 IL1A IL1B IL1R1 IL1R2 IL1RAP IL1RAPL2 IL1RN IL2 IL20RA IL20RB IL21 IL21R IL22 IL22RA1 IL22RA2 IL23A IL23R IL24 IL25 IL26 IL27 IL2RA IL2RB IL2RG IL3 IL32 IL33 IL33R IL34 IL36R IL3RA IL4 IL4R IL5 IL5RA IL6 IL6R IL6ST IL7 IL7R IL9 ILF3 INHBA INHBB INPP5D IRAK1 IRAK2 IRAK3 IRAK4 IRF1 IRF2 IRF3 IRF4 IRF5 IRF7 IRF8 IRF9 IRGM IRS1 ISG15 ISG20 ITCH ITGA1 ITGA2 ITGA2B ITGA3 ITGA4 ITGA5 ITGA6 ITGA7 ITGA8 ITGA9 ITGAE ITGAL ITGAM ITGAV ITGAX ITGB1 ITGB2 ITGB3 ITGB4 ITGB6 ITGB7 ITGB8 ITK ITPK1 JADE1 JAG1 JAG2 JAK1 JAK2 JAK3 JAM3 JAML JUN JUNB JUP KAT2B KBTBD8 KDM5C KDM6A KDR KEAP1 KIF2C KIR3DL3 KIT KITLG KLF4 KLRB1 KLRC1 KLRD1 KLRF1 KLRG1 KMT2C KMT2D KRAS KRT1 KRT10 KRT14 KRT18 KRT19 KRT5 KRT7 KYAT1 L1CAM LAG3 LAIR1 LAIR2 LAMA1 LAMA3 LAMA5 LAMB3 LAMB4 LAMC2 LAMC3 LAMP1 LAMP2 LAMP3 LAT LBP LCK LCN2 LCOR LCP1 LDHA LDHB LEF1 LEFTY1 LEFTY2 LEP LEPR LFNG LGALS3 LGR5 LIF LIFR LIG4 LILRA1 LILRA3 LILRA4 LILRA5 LILRB1 LILRB2 LILRB3 LOXL2 LRP1 LRP2 LRP5 LRP6 LRRC32 LRRN3 LTA LTB LTBP1 LTBR LTF LTK LY6E LY86 LY9 LY96 LYN LYZ MAD2L2 MAF MAGEA1 MAGEA12 MAGEA4 MAGEB2 MAGEC1 MAGEC2 MAML2 MAP2K1 MAP2K4 MAP2K6 MAP3K1 MAP3K12 MAP3K13 MAP3K14 MAP3K20 MAP3K5 MAP3K7 MAP3K8 MAP4K2 MAPK1 MAPK10 MAPK11 MAPK12 MAPK14 MAPK3 MAPK8 MAPK8IP1 MAPK8IP2 MAPK9 MAPKAPK2 MAPT MARCO MASP1 MASP2 MAVS MBL2 MBNL1 MBNL3 MCAM MCAT MCL1 MCM2 MCM4 MCM5 MCM7 MDC1 MDM2 MDM4 ME2 MECOM MED12 MEF2C MEFV MELK MEN1 MERTK MET MFGE8 MFNG MGMT MIB1 MICA MICB MIF MKI67 MLANA MLF1 MLH1 MLLT3 MLPH MME MMP1 MMP11 MMP3 MMP7 MMP9 MMRN2 MNAT1 MNX1 MPL MPO MPPED1 MR1 MRC1 MRE11 MRM2 MRPL19 MS4A1 MS4A2 MS4A4A MS4A6A MSH2 MSH6 MSR1 MSRB2 MST1R MTF1 MTF2 MTOR MUC1 MUC4 MUTYH MX1 MXI1 MYB MYBL2 MYC MYCN MYCT1 MYD88 NAALAD2 NASP NAT1 NBN NCAM1 NCF4 NCOR1 NCOR2 NCR1 NDC1 NDC80 NDUFA1 NDUFA11 NDUFA12 NDUFA13 NDUFA2 NDUFA3 NDUFA6 NDUFA7 NDUFB1 NDUFB10 NDUFB11 NDUFB4 NDUFB7 NDUFB8 NDUFS7 NDUFS8 NECTIN1 NECTIN2 NEFL NEIL1 NF1 NF2 NFAM1 NFATC1 NFATC2 NFATC3 NFATC4 NFE2L2 NFIL3 NFKB1 NFKB2 NFKBIA NFKBIE NFKBIZ NGF NGFR NID2 NKD1 NKG7 NKX2-1 NKX3-1 NLRC5 NLRP3 NOD1 NOD2 NODAL NOG NOS1 NOS2 NOS3 NOTCH1 NOTCH2 NOTCH3 NOX1 NPM1 NPM2 NR3C1 NR4A1 NR4A3 NRAS NRDE2 NRP1 NSD1 NSD2 NSD3 NT5E NTF3 NTHL1 NTRK1 NTRK2 NUF2 NUMBL NUP107 NUPR1 OAS1 OAS2 OAS3 OASL OAT OAZ1 OLFML2B OLR1 OPN3 ORC6 OSM OTC OTOA P2RY13 P4HA1 P4HA2 PAK3 PAK5 PALMD PARP12 PARP4 PARP9 PASD1 PAX3 PAX5 PAX8 PBK PBRM1 PBX1 PBX3 PC PCK1 PCK2 PCNA PDCD1 PDCD1LG2 PDGFA PDGFB PDGFC PDGFD PDGFRA PDGFRB PDK1 PDPN PDZK1IP1 PEBP1 PECAM1 PFKFB3 PFKM PGF PGM2 PGPEP1 PGR PHF6 PHGDH PIAS4 PIK3CA PIK3CB PIK3CD PIK3CG PIK3R1 PIK3R2 PIK3R3 PIK3R5 PIM1 PIN1 PITX2 PKM PKMYT1 PKP3 PLA1A PLA2G10 PLA2G1B PLA2G2A PLA2G3 PLA2G4A PLA2G4C PLA2G4E PLA2G4F PLA2G5 PLA2G6 PLAT PLAU PLAUR PLCB1 PLCB4 PLCE1 PLCG2 PLD1 PLK1 PLOD2 PMAIP1 PMCH PMEL PML PMS2 PNMA1 PNOC POLB POLD1 POLD4 POLE2 POLR1B POLR1G POLR2A POLR2D POLR2H POLR2J POU2AF1 POU2F2 POU5F1 PPARG PPARGC1A PPARGC1B PPBP PPL PPP2CB PPP2R1A PPP2R2B PPP2R2C PPP2R3A PPP3CA PPP3CB PPP3CC PPP3R1 PPP3R2 PRAME PRC1 PRDM1 PRDX5 PRF1 PRG2 PRKAA2 PRKACA PRKACB PRKACG PRKAR1B PRKAR2A PRKAR2B PRKCA PRKCB PRKCD PRKCE PRKCG PRKDC PRKX PRL PRLR PRM1 PRMT8 PROM1 PRR5 PRUNE1 PSAT1 PSEN1 PSEN2 PSMB10 PSMB2 PSMB5 PSMB7 PSMB8 PSMB9 PSMC4 PSMD7 PSPH PTCD2 PTCH1 PTCRA PTGDR2 PTGER4 PTGS2 PTPN11 PTPN5 PTPRC PTPRR PTTG2 PUM1 PURA PVR PYCARD PYCR1 PYCR2 PYCR3 RAB7A RAC1 RAC2 RAC3 RAD21 RAD50 RAD51 RAD51C RAD52 RAF1 RAG1 RANBP2 RASAL1 RASGRF1 RASGRF2 RASGRP1 RASGRP2 RB1 RBL2 RBP4 RBX1 REL RELA RELB RELN REN REPS1 RET RFC3 RFC4 RGMB RHOA RHOB RICTOR RIGI RIMKLA RIMKLB RIN1 RIPK1 RIPK2 RIPK3 RNF43 RNLS ROBO4 ROCK1 ROR2 RORA RORC RPA3 RPL7A RPLP0 RPS27A RPS6 RPS6KA5 RPS6KA6 RPS6KB1 RPTOR RRAD RRAS2 RRM2 RSAD2 RUNX1 RUNX1T1 RUNX3 RXRG RYBP S100A12 S100A8 S100A9 S100B SAMD9 SAMSN1 SBNO2 SELE SELENOK SELL SELP SELPLG SEMG1 SERINC1 SERINC2 SERINC3 SERINC5 SERPINA1 SERPINB2 SERPINB5 SERPING1 SERPINH1 SETBP1 SETD2 SF3A1 SF3B1 SFN SFRP1 SFRP2 SFRP4 SFXN1 SGK1 SGK2 SH2B2 SH2D1A SH2D1B SHC1 SHC2 SHC3 SHC4 SIGIRR SIGLEC1 SIGLEC5 SIGLEC8 SIN3A SIRPA SIRPB2 SIRT4 SIX1 SKP1 SKP2 SLAMF1 SLAMF6 SLAMF7 SLC11A1 SLC16A1 SLC16A2 SLC1A5 SLC25A1 SLC2A1 SLC39A6 SLC7A5 SMAD2 SMAD3 SMAD4 SMAD5 SMAD9 SMAP1 SMARCA4 SMARCB1 SMC1A SMC1B SMC3 SMO SMPD3 SNAI1 SNAI2 SNCA SOCS1 SOCS2 SOCS3 SOD1 SOD2 SOS1 SOS2 SOST SOX10 SOX11 SOX17 SOX2 SOX9 SP1 SPA17 SPACA3 SPANXB1 SPIB SPINK1 SPINK5 SPN SPO11 SPOP SPP1 SPRED1 SPRY1 SPRY2 SPRY4 SRD5A2 SREBF1 SRP54 SRR SRSF2 SSX1 ST6GAL1 STAG2 STAT1 STAT2 STAT3 STAT4 STAT5B STAT6 STC1 STING1 STK11 STK11IP STMN1 SUV39H2 SYCP1 SYK SYT17 TAB1 TACSTD2 TAF3 TAL1 TANK TAP1 TAP2 TAPBP TAPBPL TBC1D10B TBK1 TBL1XR1 TBP TBX21 TBXAS1 TCF3 TCF7 TCF7L1 TCL1A TCL1B TDO2 TECR TERT TET2 TFDP1 TFE3 TFEB TFRC TGFB1 TGFB2 TGFB3 TGFBR1 TGFBR2 THBD THBS1 THBS4 THEM4 THY1 TIAM1 TICAM1 TIE1 TIGIT TIRAP TLK2 TLR1 TLR10 TLR2 TLR3 TLR4 TLR5 TLR6 TLR7 TLR8 TLR9 TLX1 TMEFF2 TMEM140 TMEM163 TMEM45B TMPRSS2 TMUB2 TNC TNF TNFAIP3 TNFAIP6 TNFRSF10A TNFRSF10B TNFRSF10C TNFRSF10D TNFRSF11A TNFRSF11B TNFRSF12A TNFRSF13B TNFRSF13C TNFRSF14 TNFRSF17 TNFRSF18 TNFRSF1A TNFRSF1B TNFRSF25 TNFRSF4 TNFRSF8 TNFRSF9 TNFSF10 TNFSF11 TNFSF13 TNFSF13B TNFSF14 TNFSF15 TNFSF18 TNFSF4 TNFSF8 TNFSF9 TNKS TNN TNR TOLLIP TOP2A TOX TP53 TP73 TPI1 TPM1 TPM4 TPO TPR TPTE TRAF1 TRAF2 TRAF3 TRAF6 TRAF7 TRAT1 TREM1 TREM2 TRIM21 TSC1 TSHR TSLP TSPAN7 TTK TTPA TTR TUBB TWF1 TWIST1 TWIST2 TXK TXN2 TXNIP TYK2 TYMP TYMS UBA7 UBC UBE2C UBE2T ULBP2 UQCR10 UQCR11 UQCRQ USP9Y UTY VCAM1 VCAN VEGFA VEGFB VEGFC VHL VSIR VTCN1 WDR76 WEE1 WIF1 WIPF1 WNT10A WNT10B WNT11 WNT16 WNT2 WNT2B WNT3 WNT3A WNT4 WNT5A WNT5B WNT6 WNT7A WNT7B WRN WT1 XCR1 XPA XRCC4 YTHDF2 ZAP70 ZBTB16 ZBTB20 ZBTB32 ZC3H12A ZEB1 ZEB2 ZIC2 ZNF205
